Paper: PMC10317890
Gene lists read by software from the paper's tables and supplementary files (Rummagene). Names were converted to human gene symbols, whatever the organism studied; row order is not kept.

Column: 40798_2023_Article_597.pdf-16-Marker
Genes (8): CSF3, CXCL10, CXCL9, IL7, CCL2, IL13, IL6, CXCL11
